Gene lists read by software from the paper's tables and supplementary files (Rummagene). Names were converted to human gene symbols, whatever the organism studied; row order is not kept.

Genes (9): MSH3, ABCB1, LIG1, GPX3, AURKA, ROS1, RAD52, PGR, SLC4A2
Column: 1756-8722-6-9.nxml--Gene
Caption: OR of the genes with significant heterozygous and homozygous variants is listed in Table **3**  Association between individual SNPs and MDSSLC4A2GGCCCGCC + CGABCB1AAAGAA + AGLIG1ACAA + ACROS1TTTAAA + TASTK6PGRTGTT + TGGPX3RAD52TCTT + TCMSH3GCGG + GC

Genes (14): LIG1, GPX3, RAD52, ASAH1, AURKA, TEAD1, MSH3, TG, ROS1, GC, SLC4A2, PGR, CTSG, ABCB1
Column: 1756-8722-6-9.nxml--Genotype

Paper: PMC3556100
